Paper: PMC8918473 (part 1 of 3)
Gene lists read by software from the paper's tables and supplementary files (Rummagene). Names were converted to human gene symbols, whatever the organism studied; row order is not kept.

Column: 18_2022_4163_MOESM2_ESM.xlsx-S1-Gene
Caption: Supplementary file2 (XLSX 8224 KB)
Genes (1451): AARS1 AASDHPPT ABI1 ACAN ACAT2 ACIN1 ACLY ACOT2 ACOT7 ACP1 ACTA2 ACTB ACTBL2 ACTC1 ACTG1 ACTL6A ACTN1 ACTN4 ACTR1B ACTR2 ACTR3 ADAMTS1 ADAMTS3 ADAR ADD1 ADGRL2 ADISSP ADO ADSL ADSS2 AFDN AGA AGRN AHCTF1 AHCY AHNAK AHSA1 AIMP1 AIMP2 AIP AK1 AK2 AKAP8 AKR1B1 AKR7A2 ALDH9A1 ALDOA ALDOC ALKAL1 ALKBH5 ALYREF AMOT AMOTL2 ANAPC10 ANG ANLN ANP32A ANP32B ANP32E ANXA11 AP2M1 APEX1 API5 APLP2 APOE APP APPL1 APRT ARCN1 ARGLU1 ARHGDIA ARID1A ARID4B ARPC4 ARPC5 ARPIN ASF1A ASNS ASPH ATF1 ATIC ATP1A1 ATP1B3 ATP2B1 ATP4A ATP5F1A ATP5F1B ATP5IF1 ATP6AP1 ATP6AP2 ATP6V1G1 ATXN2 ATXN2L B2M B3GAT3 B4GAT1 BAG2 BAG6 BAX BCAP31 BCAS2 BCCIP BCLAF1 BLVRA BOD1L1 BRD2 BRD3 BRD4 BRD8 BTF3 BTF3L4 BUB1B BUB3 BUD13 BYSL C11orf98 C1QBP C1R C1orf35 C1orf52 CA2 CACYBP CAD CADM1 CALCB CALCOCO1 CALD1 CALR CALU CAMKV CAND1 CANX CAP1 CAPRIN1 CAPZA1 CAPZA2 CAPZB CARHSP1 CASC3 CAST CBFB CBR1 CBX1 CBX3 CBX5 CC2D1A CC2D1B CCAR1 CCAR2 CCDC12 CCDC124 CCDC50 CCDC6 CCDC85C CCDC86 CCDC9 CCN1 CCS CCT2 CCT3 CCT4 CCT5 CCT6A CCT7 CCT8 CD2AP CD2BP2 CD55 CDC27 CDC37 CDC45 CDC5L CDC73 CDH2 CDK12 CDK2 CDV3 CEP170 CEP55 CEP85L CERT1 CFDP1 CFL1 CGGBP1 CHEK2 CHERP CHGA CHGB CHMP1B CHMP2A CHMP2B CHMP4B CHMP5 CHORDC1 CHPF CHRAC1 CHST14 CHTOP CILP2 CIRBP CKB CKS1B CLASP2 CLIC1 CLIC4 CLSTN1 CLSTN3 CLTA CLTC CLU CMPK1 CMTR1 CNBP CNNM3 CNOT12 CNP CNPY2 CNTN1 COCH COG1 COL14A1 COL18A1 COL2A1 COL5A1 COL6A1 COL6A2 COLGALT1 COPA COPE COPG1 COPS2 COPS3 COPS8 CORO1B CORO1C CORO7 COTL1 COX5A CPE CPSF6 CPSF7 CREBBP CRELD2 CRK CRKL CRTAC1 CRYZ CSDE1 CSPG4 CST3 CSTB CSTF2 CTBP2 CTH CTPS1 CTSB CTSC CTSD CTSL CTTN CUEDC2 CUL3 CUTC CWC15 CWC22 DAG1 DARS1 DAZAP1 DBN1 DBNL DCAF1 DCTN1 DCTN2 DCTPP1 DCXR DDAH1 DDAH2 DDB1 DDI2 DDRGK1 DDTL DDX10 DDX17 DDX19B DDX21 DDX23 DDX27 DDX39B DDX3X DDX42 DDX46 DDX5 DDX6 DENR DFFA DGCR2 DHFR DHX15 DHX16 DHX9 DIDO1 DIP2B DLD DLG1 DNAJA1 DNAJB1 DNAJB11 DNAJC2 DNAJC3 DNAJC8 DNAJC9 DNASE2 DNMT1 DNTTIP2 DPF2 DPH5 DPP3 DPYSL5 DR1 DRG1 DSC2 DSC3 DSG2 DTYMK DUS3L DUT DYNC1H1 DYNC1I2 DYNC1LI1 DYNLRB2 EAF1 EDF1 EEF1A1 EEF1D EEF1E1 EEF1G EEF2 EEFSEC EFEMP1 EFHD2 EFNB1 EGLN1 EIF1 EIF1AX EIF2A EIF2B2 EIF2D EIF2S1 EIF2S2 EIF2S3 EIF3A EIF3B EIF3C EIF3D EIF3F EIF3G EIF3H EIF3I EIF3J EIF3K EIF3L EIF4A1 EIF4A2 EIF4A3 EIF4B EIF4E EIF4G1 EIF4G3 EIF4H EIF5A ELAC2 ELAVL1 ELOB EMG1 EMILIN2 EMILIN3 EML4 ENAH ENO1 ENSA ENY2 EPB41L2 EPB41L3 EPHA7 EPRS1 EPS15L1 ERFE ERH ERO1A ERP29 ERP44 ESF1 ESS2 EVI2B EWSR1 EXOSC8 EXOSC9 EXT1 EXT2 EZR F11R FABP5 FAF1 FAM50A FARSA FASN FAU FBL FBLN1 FBLN5 FBN1 FBN2 FDPS FEN1 FGFBP3 FH FIP1L1 FKBP1A FKBP3 FKBP4 FKBP5 FLNA FLNB FLNC FLVCR1 FLYWCH2 FN1 FNBP4 FNDC1 FNTA FRAS1 FREM2 FSCN1 FSTL1 FTO FTSJ3 FUBP1 FUBP3 FUS G3BP1 G3BP2 G6PD GABPB1 GALNT2 GANAB GAPDH GAPVD1 GARS1 GART GATAD2A GATAD2B GDI1 GDI2 GIGYF2 GINS4 GLA GLO1 GLUD1 GLUL GM2A GMFB GMNN GNAS GNB1 GNB2 GNG12 GNL1 GOLGA3 GOLM1 GOT1 GPALPP1 GPATCH11 GPC1 GPC4 GPHN GPI GPKOW GPRIN1 GRHPR GRIPAP1 GRN GRSF1 GSN GSPT2 GSS GSTO1 GSTP1 GTF2A1 GTF2F1 GTF2F2 GTF3C4 H1-0 H1-2 H1-4 H2AX H2AZ1 H2BC12 H2BC17 HAPLN3 HARS1 HCFC1 HDAC1 HDDC2 HDDC3 HDGF HDGFL2 HDGFL3 HDLBP HEBP1 HEBP2 HECTD1 HEXA HGS HINT1 HIP1R HIRIP3 HK1 HLA-A HLA-B HLA-C HMBS HMCES HMG20A HMGA1 HMGA2 HMGB1 HMGB2 HMGB3 HMGN1 HMGN2 HMGN3 HMGN5 HNRNPA0 HNRNPA1 HNRNPA1L2 HNRNPA2B1 HNRNPA3 HNRNPAB HNRNPC HNRNPCL3 HNRNPD HNRNPDL HNRNPF HNRNPH1 HNRNPH3 HNRNPK HNRNPL HNRNPLL HNRNPM HNRNPR HNRNPU HNRNPUL1 HNRNPUL2 HP1BP3 HPRT1 HRAS HS3ST3B1 HS6ST2 HSP90AA1 HSP90AB1 HSP90B1 HSPA13 HSPA14 HSPA1B HSPA4 HSPA4L HSPA5 HSPA8 HSPA9 HSPB1 HSPBP1 HSPD1 HSPE1 HSPG2 HSPH1 HTATSF1 HTRA1 HUWE1 HYOU1 HYPK ICAM5 IDH1 IGBP1 IGF2BP1 IGF2R IGFBP2 IGFBP5 IGSF3 IGSF8 IK IKBKG ILF2 ILF3 ILKAP IMPA1 IMPDH2 INA IPO5 IPO7 IPO9 IQGAP1 IRS4 IST1 ISYNA1 ITGB1 JPT1 JPT2 JUP KARS1 KCTD12 KDM3B KGD4 KHDRBS1 KHSRP KIAA1143 KIF11 KIF17 KIF23 KIF2A KIF5B KLC1 KLHL3 KPNA2 KPNB1 KRI1 KRT1 KRT10 KRT14 KRT16 KRT2 KRT31 KRT33A KRT34 KRT5 KRT85 KRT9 LAMA1 LAMA4 LAMA5 LAMB1 LAMB2 LAMC1 LAP3 LARP1 LARP4B LASP1 LBR LDHA LEO1 LGALS3BP LGMN LIG1 LIMA1 LIN7C LINGO1 LMAN1 LMAN2 LMNA LMNB1 LMNB2 LOX LOXL1 LOXL2 LRP1 LRRC47 LRRFIP1 LSM12 LSM14A LSM2 LSM4 LSM6 LSM8 LSR LTA4H LTBP1 LTBP3 LTBP4 LTV1 LUC7L LUC7L2 LUC7L3 LZIC LZTFL1 MACROH2A1 MAGED2 MAN1A1 MANF MAP1B MAP1S MAP4 MAP4K4 MAPK3 MAPRE1 MARS1 MAT2A MAT2B MATR3 MAZ MBNL1 MCAM MCM2 MCM3 MCM4 MCM6 MCM7 MDC1 MDH1 MDH2 MDK MEAF6 MESD METAP2 METRNL METTL1 METTL2A MFAP1 MFAP2 MIER1 MIF MINPP1 MKI67 MMP2 MORF4L2 MPI MPP2 MPST MRE11 MRGBP MSH6 MSN MTA2 MTHFD1 MTHFS MTMR12 MTREX MYEF2 MYG1 MYH10 MYH9 MYL12B NAA15 NAA20 NACA NAE1 NAGK NAMPT NAP1L1 NAP1L4 NARS1 NASP NCAPD2 NCBP2 NCBP3 NDUFV2 NEDD8 NEFL NEFM NELFA NELFE NENF NEU1 NHERF1 NHERF2 NHP2 NID1 NID2 NISCH NKRF NLE1 NLRP2 NME1 NOLC1 NONO NOP16 NOP2 NOP56 NOPCHAP1 NOTCH2 NPEPPS NPM1 NPM3 NPTX1 NPTX2 NPTXR NRAS NRDC NSFL1C NT5C2 NUCB1 NUCKS1 NUCLEOLIN NUDC NUDT21 NUDT4B NUDT5 NUDT9 NUMA1 NUMB NUP153 NUP50 NUP62 NXF1 NXT1 OAF OGA OGFR ORC2 OS9 OSBP OSGEP OTUD4 P3H1 P4HB PA2G4 PABPC1 PABPC4 PABPN1 PACSIN3 PAFAH1B3 PAICS PAK4 PAM PAPOLA PARK7 PARN PARP1 PAWR PCBD1 PCBP1 PCBP2 PCDH7 PCDH9 PCF11 PCLAF PCMT1 PCNA PCNP PCNT PCOLCE2 PCSK5 PCSK6 PDAP1 PDCD4 PDCD5 PDCD6IP PDE12 PDHA1 PDIA3 PDIA4 PDIA6 PDLIM1 PDLIM7 PDXP PEBP1 PEF1 PELO PEPD PFAS PFDN2 PFDN4 PFDN6 PFKP PFN1 PFN2 PGAM1 PGD PGK1 PGLS PGP PGRMC1 PHAX PHF5A PHF6 PHGDH PHPT1 PIH1D1 PIN1 PIN4 PIR PITHD1 PITPNB PKM PLAT PLD3 PLEC PLK1 PLOD1 PLOD3 PLS3 PLTP PML PNISR PNN PNP PNPO POLA1 POLA2 POLE3 POLR1A POLR2A POLR2B POLR2C POLR2E POLR2H POLR3D PPA1 PPFIA1 PPHLN1 PPIA PPIB PPID PPIE PPIF PPIG PPIH PPIL1 PPIL4 PPM1F PPM1G PPP1CA PPP1CC PPP1R12A PPP1R14B PPP1R2 PPP1R8 PPP1R9B PPP2R1A PPP5C PPP6C PPT1 PPWD1 PQBP1 PRC1 PRCC PRCP PRDX1 PRDX2 PRDX4 PRDX6 PRKAR1A PRKAR2A PRKCSH PRKDC PRMT5 PROCR PROS1 PRP4K PRPF19 PRPF4 PRPF40A PRPH PRPSAP2 PRRC2A PRRC2C PSAP PSAT1 PSIP1 PSMA1 PSMA2 PSMA7 PSMB1 PSMB4 PSMB5 PSMB6 PSMC1 PSMC2 PSMC3 PSMC4 PSMC5 PSMC6 PSMD11 PSMD12 PSMD2 PSMD4 PSMD6 PSMD7 PSMD9 PSME3 PSME3IP1 PSMG1 PSPC1 PTBP1 PTBP3 PTGES3 PTGFRN PTK7 PTMA PTPN11 PTPRF PTPRK PTPRS PTPRU PUF60 PUM1 PURA PVR PXDN PYCR3 PYGB PYGL PYM1 QARS1 QSOX1 RAB11FIP1 RAB7A RABEPK RAC3 RACGAP1 RAD50 RAE1 RALBP1 RALY RAN RANBP1 RANGAP1 RBBP4 RBBP6 RBBP7 RBFOX1 RBM10 RBM15 RBM17 RBM25 RBM26 RBM3 RBM33 RBM34 RBM39 RBM4 RBM6 RBM8A RBMX RCC1 RCC2 RCCD1 RCN1 RCN2 RDX REPIN1 REPS1 REXO2 RGS10 RHOA RIF1 RNASE4 RNASEH2C RNASET2 RNF113A RNF2 RNF40 RNH1 ROBO1 ROCK2 RPA1 RPE RPL10 RPL10A RPL11 RPL12 RPL13 RPL14 RPL15 RPL17 RPL18 RPL18A RPL19 RPL23 RPL24 RPL26 RPL27A RPL28 RPL29 RPL3 RPL30 RPL31 RPL34 RPL35 RPL35A RPL36A RPL37 RPL38 RPL4 RPL5 RPL6 RPL7 RPL7A RPL8 RPLP0 RPS10 RPS11 RPS12 RPS13 RPS14 RPS15 RPS15A RPS16 RPS17 RPS18 RPS19 RPS20 RPS21 RPS23 RPS24 RPS25 RPS26 RPS27 RPS27A RPS28 RPS29 RPS3 RPS3A RPS4X RPS5 RPS6 RPS7 RPS8 RPS9 RPSA RPUSD2 RRBP1 RRP15 RRP1B RRS1 RSF1 RSL1D1 RTCB RTF1 RUVBL1 RUVBL2 RYBP SAE1 SAFB SAFB2 SAP18 SARNP SARS1 SART1 SART3 SCAF11 SCAF4 SCG3 SCLY SCRIB SCRN1 SDC2 SDC4 SDCBP SDF4 SDHA SDHB SDK2 SEC23A SEC24C SEC31A SEMA3C SEPHS1 SEPTIN2 SEPTIN7 SEPTIN9 SERBP1 SERPINE2 SERPINF1 SET SETD3 SF1 SF3A1 SF3A3 SF3B1 SF3B2 SF3B3 SF3B6 SFPQ SGTA SH3BGRL SH3BGRL3 SH3GL1 SH3GLB1 SH3PXD2B SHTN1 SIL1 SIN3A SIRAL1 SIRPA SIRT1 SKP1 SLC16A1 SLC1A5 SLC39A10 SLC3A2 SLC4A1AP SLC7A5 SLIT2 SLK SLTM SMARCA1 SMARCA4 SMARCAD1 SMARCC1 SMARCC2 SMARCE1 SMC1A SMC3 SMC4 SMIM21 SMOC1 SMS SND1 SNRNP40 SNRNP70 SNRPA SNRPA1 SNRPB SNRPC SNRPD1 SNRPD2 SNRPD3 SNRPE SNU13 SNW1 SNX12 SNX2 SNX27 SNX30 SNX32 SNX6 SOD1 SORD SP3 SPAG9 SPARC SPC24 SPEN SPIN1 SPOCK1 SPON1 SPTAN1 SPTBN1 SRA1 SRCAP SREK1 SRP14 SRP19 SRP68 SRP72 SRPX SRRM2 SRRT SRSF1 SRSF11 SRSF2 SRSF3 SRSF4 SRSF5 SRSF6 SRSF7 SRSF9 SSB SSBP1 SSU72 ST13 STAU1 STC2 STIP1 STK10 STMN1 STOM STOML2 STRN STUB1 STX4 SUB1 SUMO1 SUMO3 SUPT16H SUPT4H1 SUPT5H SUPT6H SURF6 SUSD5 SWAP70 SYNCRIP TACC3 TAF15 TAF8 TAGLN2 TALDO1 TARS1 TBC1D10B TBC1D4 TBCA TBCB TCEA1 TCEAL4 TCERG1 TCOF1 TCP1 TERF2IP TFPI TGFB2 THOP1 THRAP3 THTPA THUMPD1 THUMPD3 THYN1 TIMP1 TIMP2 TJP1 TK1 TKT TLE3 TLL1 TLN1 TMA16 TMEFF1 TMOD3 TMPO TNC TNIK TNPO1 TOM1 TOMM34 TOP1 TOP2B TP53 TP53BP1 TP53BP2 TPD52L2 TPI1 TPM3 TPM4 TPP1 TPR TPT1 TPX2 TRA2A TRA2B TRIM28 TRIP10 TRIR TRMT1 TRMT112 TSEN2 TSG101 TSN TSNAX TTC1 TTC38 TTC4 TTLL12 TTYH3 TUBA1B TUBB TUBB2A TUBB2B TUBB4B TUBB6 TXLNA TXLNG TXN TXN2 TXNDC5 TXNL1 TYMS U2AF1 U2AF2 U2SURP UBA1 UBA2 UBA52 UBAP2 UBAP2L UBE2D3 UBE2L3 UBE2NL UBE2O UBE2T UBE2V1 UBE2V2 UBL4A UBR5 UBR7 UBTD2 UBXN1 UCHL1 UHRF1 UIMC1 ULBP2 UMPS UPF3B USF2 USP48 USP5 USP9X VAMP1 VARS1 VASP VAT1 VBP1 VCAN VCL VCP VIM VPS25 VPS37B VSTM2L VTA1 WARS1 WASF2 WASHC2A WBP11 WDR33 WDR5 WDR77 WNK1 WNT5A WTAP XIAP XPNPEP1 XPO1 XRCC1 XRCC6 XRN2 XYLT2 YARS1 YBX1 YBX3 YLPM1 YRDC YTHDC1 YWHAB YWHAE YWHAG YWHAQ YWHAZ YY1 ZC3H11A ZC3H13 ZC3H14 ZC3H15 ZC3H4 ZC3HAV1 ZC3HC1 ZDHHC5 ZMYM3 ZNF207 ZNF638 ZNF830 ZPR1 ZRANB2 ZYX

Column: 18_2022_4163_MOESM2_ESM.xlsx-S4-Gene_Name
Caption: Supplementary file2 (XLSX 8224 KB)
Genes (2008): AAMP AAR2 AARS1 AATF ABCC5 ABCE1 ABCF1 ABI1 ACAA1 ACAA2 ACAT1 ACIN1 ACLY ACO2 ACOT2 ACOT7 ACP1 ACTB ACTBL2 ACTG1 ACTL6A ACTN1 ACTR10 ACTR1A ACTR2 ACTR3 ACY1 ADA ADAM17 ADAM22 ADAM9 ADAMTS1 ADAMTS15 ADAMTS19 ADAMTS9 ADAR ADAT3 ADD3 ADGRL2 ADH5 ADI1 ADISSP ADK AFDN AFF4 AGAP3 AGL AGRN AHCTF1 AHCY AHSA1 AHSG AIF1L AIFM1 AIMP1 AIMP2 AK1 AK2 AKAP12 AKR1B1 ALCAM ALDH18A1 ALDH2 ALDH7A1 ALDOA ALDOC ALKAL1 ALKBH2 ALKBH4 ALKBH5 ALYREF AMOT AMOTL1 AMPD2 AMPH ANAPC10 ANKFY1 ANKRD13A ANKRD17 ANKRD44 ANKRD52 ANKS1A ANLN ANP32A ANP32E ANXA11 ANXA2 ANXA5 ANXA6 ANXA7 AP1B1 AP2B1 AP2M1 AP3D1 APEH APEX1 API5 APLP1 APLP2 APOE APP APPL1 APTX ARFGAP2 ARFGAP3 ARG2 ARGLU1 ARHGAP17 ARHGEF1 ARHGEF12 ARID1A ARL6IP4 ARMC6 ARPC1B ARPC2 ARPC3 ARPC4 ARPC5 ARRDC1 AS3MT ASF1B ASRGL1 ATF1 ATF2 ATF3 ATF6 ATF7 ATIC ATOX1 ATP1A1 ATP5F1A ATP5F1B ATP5F1D ATP5IF1 ATP6AP1 ATP6AP2 ATP6V1B2 ATP6V1D ATP6V1G1 ATRIP ATRN ATXN2 ATXN2L AURKB B2M B3GAT3 B4GALNT3 B4GALT1 B4GALT2 B4GALT3 B4GALT7 B4GAT1 BABAM2 BAG2 BAG3 BAIAP2 BANF1 BANP BCAN BCAS2 BCCIP BCDIN3D BCLAF1 BDH2 BIRC5 BLOC1S5 BLVRA BMP2 BMP3 BMP4 BMP7 BMS1 BOD1L1 BOLA3 BPGM BPNT2 BRD8 BRIX1 BROX BSDC1 BSG BTF3 BUB1B BUD13 BYSL BZW1 BZW2 C11orf98 C19orf53 C1QBP C1QL1 C1QTNF1 C1R C1orf35 C1orf52 C1orf56 C9orf78 CA2 CACHD1 CACNA2D2 CACYBP CAD CADM1 CADM4 CALD1 CALR CALU CAMSAP2 CAND1 CAND2 CANT1 CAP1 CAPN1 CAPN2 CAPNS1 CAPRIN1 CAPZA1 CAPZA2 CAPZB CARHSP1 CARM1 CARMIL2 CARS1 CASC3 CASP2 CASP7 CAST CAT CBR1 CBX1 CBX3 CCAR2 CCDC124 CCDC185 CCDC50 CCDC6 CCDC85C CCDC86 CCDC88A CCDC9 CCDC92 CCDC97 CCN1 CCT2 CCT3 CCT4 CCT5 CCT6A CCT6B CCT7 CCT8 CD109 CD276 CD55 CD99 CDC42EP1 CDC50A CDC5L CDC73 CDH2 CDH4 CDIP1 CDK11B CDK5RAP2 CDK5RAP3 CDON CECR2 CELSR2 CENPF CEP170 CEP41 CES3 CETN2 CFAP298 CFL1 CFL2 CHAF1A CHD1 CHD4 CHGB CHID1 CHMP1B CHMP2B CHMP4B CHMP5 CHPF CHRAC1 CHRD CHRDL1 CHST11 CHST14 CHST3 CHST7 CHSY3 CHTOP CIAO1 CIAO2A CIAO2B CILP2 CIRBP CIT CKB CKS1B CKS2 CLASP2 CLCN7 CLGN CLIC1 CLIC4 CLN5 CLNS1A CLP1 CLPB CLSTN1 CLSTN3 CLTA CLTC CLU CLVS1 CMAS CMPK1 CNBP CNN2 CNN3 CNNM3 CNOT12 CNP CNPY2 CNTN1 CNTNAP3 COCH COG1 COG4 COL14A1 COL2A1 COL4A1 COL4A2 COL5A1 COL6A1 COL6A2 COLGALT1 COMMD9 COPA COPE COPG1 COPG2 COPS4 COQ9 COTL1 COX4I1 COX5A COX6C CPE CPNE1 CPOX CPSF6 CPSF7 CPVL CRAT CREBBP CREG1 CRELD2 CRIPT CRISPLD1 CRKL CRMP1 CRNKL1 CRTC2 CRYGD CS CSE1L CSF1 CSNK1A1 CSNK1G3 CSPG4 CSRP2 CST3 CSTB CSTF2 CT45A6 CTBP2 CTH CTNNA1 CTNNB1 CTNNBL1 CTNND1 CTPS1 CTR9 CTSA CTSB CTSC CTSD CTSH CTSL CTSV CTSZ CTTN CUL1 CUL3 CUTA CUX2 CWC25 CWF19L1 CWF19L2 CXCL16 CXorf38 CYP20A1 CZIB DAG1 DAP DAP3 DARS1 DAZAP1 DBI DBN1 DCAF1 DCAF12 DCAF8 DCD DCP1A DCPS DCTN2 DCTN4 DCTN5 DCTN6 DDA1 DDAH1 DDB1 DDI2 DDTL DDX1 DDX17 DDX18 DDX21 DDX23 DDX39B DDX3X DDX42 DDX46 DDX5 DDX54 DEK DENR DFFA DFFB DGCR2 DHX15 DHX29 DHX35 DHX9 DIABLO DIAPH1 DIDO1 DIS3 DKC1 DLG1 DLGAP5 DLL1 DLST DNAAF10 DNAJA1 DNAJA2 DNAJA3 DNAJB1 DNAJB11 DNAJB6 DNAJC17 DNAJC2 DNAJC7 DNAJC8 DNAJC9 DNAL1 DNAL4 DNASE2 DNM1L DNM2 DNMT1 DNPEP DNPH1 DNTTIP1 DNTTIP2 DOCK11 DOHH DPCD DPF2 DPF3 DPYSL2 DRG1 DRG2 DSC2 DSC3 DSG1 DSG2 DUS1L DVL2 DVL3 DYNC1H1 DYNC1I2 DYNC2LI1 DYNLRB2 DYRK1A EBF4 ECHDC1 ECHS1 ECPAS EDC4 EDRF1 EEF1A1 EEF1A2 EEF1D EEF1E1 EEF1G EEF2 EFHD2 EFL1 EFTUD2 EGFL7 EGFLAM EI24 EIF1 EIF1AD EIF1AY EIF2A EIF2B2 EIF2S1 EIF2S3 EIF3A EIF3B EIF3C EIF3D EIF3G EIF3I EIF3J EIF3L EIF4A3 EIF4B EIF4G1 EIF4H EIF5A EIF5B ELL ELOA ELP2 ELP4 EMG1 EMID1 EMILIN2 EMILIN3 ENAH ENGASE ENO1 ENO2 ENO3 ENOPH1 ENPP1 ENPP2 ENSA EPB41 EPB41L2 EPB41L3 EPDR1 EPHA5 EPRS1 EPS15 EPS15L1 ERCC6L ERFE ERH ERO1A ERP29 ERP44 ESF1 ESS2 ETF1 EXOC1 EXOC3 EXOC4 EXOC5 EXOSC1 EXOSC10 EXOSC7 EXOSC8 EXOSC9 EXT1 EXT2 EYA3 EZR F11R FABP5 FAM107B FAM117B FAM120A FAM169A FAM20B FAM234A FAM3A FAM3C FAM50A FASN FAU FBLN1 FBN1 FBN2 FCGRT FDX1 FDX2 FEN1 FGF21 FGFR3 FGFRL1 FH FHL1 FHL3 FHOD1 FIP1L1 FJX1 FKBP10 FKBP1A FKBP1B FKBP2 FKBP4 FKBP5 FKBP9 FLG FLII FLNA FLNB FLNC FLRT3 FLT1 FLVCR1 FMR1 FN1 FNBP4 FNDC1 FOXL1 FRAS1 FREM2 FSCN1 FSTL1 FSTL5 FTSJ3 FUBP1 FUBP3 FUCA2 FURIN FUS FXN FYN G3BP1 G3BP2 GAA GABARAP GABARAPL2 GABPA GABPB1 GAL GALC GALK1 GALNT16 GALNT2 GALNT7 GANAB GAPDH GAPVD1 GARS1 GART GATAD2B GBA1 GCLC GCLM GCN1 GDF11 GDF15 GDF6 GDI1 GEMIN5 GFM1 GFPT1 GGACT GGH GGPS1 GID8 GIGYF2 GLA GLCE GLDC GLMN GLO1 GLOD4 GLRX GLRX3 GLUD1 GLUL GM2A GMFB GMNN GMPPA GMPPB GMPR2 GMPS GNA11 GNAI2 GNAI3 GNAS GNB1 GNB2 GNG12 GNG5 GNL3 GNPTG GOLGA7 GORASP2 GOT1 GOT2 GPC1 GPC2 GPC3 GPC4 GPC6 GPI GPKOW GPRASP2 GPT2 GRB2 GRK4 GRN GRSF1 GRWD1 GSK3A GSN GSPT2 GSS GSTO1 GSTP1 GTF2A1 GTF2E1 GTF2F1 GTF2F2 GTF2I GTF3C3 GTPBP4 GUK1 GUSB H1-0 H1-10 H1-2 H1-3 H1-4 H1-6 H2AZ1 H2AZ2 H2BC17 HAPLN3 HARS1 HAT1 HAUS1 HAUS8 HBS1L HCFC1 HDDC3 HDGFL2 HDLBP HEATR3 HEBP1 HEBP2 HECTD1 HELLS HEXA HEXIM1 HGH1 HINT1 HINT2 HINT3 HIRIP3 HK2 HMG20B HMGA1 HMGA2 HMGB1 HMGB2 HMGB3 HMGN1 HMGN5 HMGXB4 HNRNPA0 HNRNPA1 HNRNPA1L2 HNRNPA2B1 HNRNPA3 HNRNPAB HNRNPC HNRNPD HNRNPDL HNRNPF HNRNPH1 HNRNPH2 HNRNPH3 HNRNPK HNRNPL HNRNPM HNRNPR HNRNPU HNRNPUL1 HOXB9 HP1BP3 HPRT1 HRNR HS3ST3A1 HS3ST3B1 HS6ST2 HSP90AA1 HSP90AB1 HSP90B1 HSPA12A HSPA14 HSPA1B HSPA2 HSPA4 HSPA4L HSPA5 HSPA8 HSPA9 HSPB8 HSPD1 HSPE1 HSPG2 HSPH1 HTATSF1 HTRA1 HTRA2 HUWE1 HYPK IARS2 ICOSLG IDE IDH1 IDI1 IFI30 IFITM3 IFT20 IFT74 IGDCC3 IGF2 IGF2BP2 IGF2R IGFBP3 IGFBP4 IGFBP7 IGSF8 IK ILF2 ILF3 IMP4 IMPDH2 INA INCENP INHBE INIP INTS3 IPO5 IPO7 IQGAP1 IQSEC1 IRAK1 IRGQ IRS4 ISCA2 IST1 ITGA5 ITGA6 ITGA7 ITGA8 ITGB3BP ITIH3 ITM2B ITM2C IWS1 JAG2 JAM3 JMJD6 JMJD8 JPT1 JUN JUP KARS1 KATNA1 KCMF1 KCTD12 KDM2B KDM3B KHDRBS1 KHSRP KIF11 KIF13B KIF14 KIF15 KIF1A KIF1B KIF23 KIF2C KIF3B KIF4B KIF5B KIF7 KIFBP KIN KLC1 KLHL13 KLK7 KLRG2 KNSTRN KPNA1 KPNA2 KPNA4 KPNA6 KPNB1 KRI1 KRR1 KRT1 KRT10 KRT14 KRT17 KRT18 KRT2 KRT5 KRT6A KRT8 KRT81 KRT86 KRT9 KTN1 KYAT3 LAMA1 LAMA4 LAMA5 LAMB1 LAMC1 LARP1 LARP1B LARP4 LARP4B LARP6 LARP7 LBR LCMT2 LDHA LDHB LETM1 LFNG LGALS1 LGALS3BP LGALSL LGMN LIMA1 LIN28B LIN7C LLGL1 LMAN1 LMAN2 LMCD1 LMNA LMNB1 LMNB2 LONP1 LOX LOXL2 LRFN3 LRP11 LRP6 LRPAP1 LRPPRC LRRC40 LRRC41 LRRC47 LRRK1 LSM10 LSM14A LSM5 LSR LTA4H LTBP1 LTBP3 LTBP4 LTV1 LUC7L2 LUC7L3 LYAR LYN LZTFL1 MACO1 MAGI1 MAGOHB MALSU1 MAN1A1 MAN1A2 MAN1C1 MAN2B1 MANEA MANF MAP1B MAP1LC3B2 MAP1S MAP2K4 MAP2K7 MAP4 MAP4K4 MAP9 MAPK14 MARK1 MARK2 MARS1 MAT2A MAT2B MATN3 MATR3 MB21D2 MBD1 MBNL1 MCL1 MCM2 MCM3 MCM4 MCM6 MCM7 MCMBP MDC1 MDH1 MDH2 MDK MDN1 MEAF6 MECP2 MECR MED12 MED4 MESD MET METAP2 METTL16 METTL2A METTL2B METTL3 MFAP1 MFGE8 MGAT1 MGAT4B MGAT5 MIF MINK1 MINPP1 MIOS MITD1 MKI67 MLLT10 MLYCD MMP2 MOB4 MOGS MON2 MORC1 MORC2 MOSPD2 MOXD1 MPP1 MPRIP MRE11 MRI1 MRPL19 MRPL37 MRPL4 MRPL49 MRPS27 MRPS28 MRPS31 MRTO4 MSH2 MSH6 MTA2 MTAP MTHFD1 MTHFD2 MTHFS MTM1 MTPN MTREX MVB12B MVD MYBBP1A MYEF2 MYG1 MYH10 MYH9 MYL6 MYO1C MYO9B N4BP1 NAA15 NACA NAE1 NAGK NAGLU NAMPT NANS NAP1L1 NAP1L4 NARS1 NASP NAXE NCAM1 NCAN NCAPG NCAPH NCBP2 NCBP3 NCOA5 NDC80 NDRG1 NDST1 NDUFAF2 NDUFS3 NDUFS4 NDUFV2 NECAP1 NECAP2 NECTIN2 NEDD1 NEDD4L NEDD8 NEFL NEFM NELFA NELL2 NENF NEO1 NEU1 NFATC2IP NFKB1 NFX1 NGRN NHERF1 NHP2 NHSL3 NID1 NID2 NIPSNAP1 NIPSNAP2 NIT2 NKAPD1 NKRF NLN NMB NME1 NME2 NME4 NMT1 NOB1 NOC2L NOL6 NOLC1 NOMO2 NONO NOP14 NOP2 NOP53 NOP56 NOPCHAP1 NPEPPS NPM1 NPNT NPPC NPTX1 NPTX2 NPTXR NQO2 NRDC NRXN2 NSF NSFL1C NSRP1 NSUN2 NT5C3B NTN4 NUB1 NUCB1 NUCKS1 NUCLEOLIN NUDC NUDT16 NUDT16L1 NUFIP2 NUMA1 NUP153 NUP205 NUP42 NUP50 NXF1 NXN NXT1 NXT2 OAF OAT OCLN OGA OGFOD1 OGFOD3 OGT OLA1 OLFML2A ORC2 ORC3 OS9 OSBP OSBPL11 OSBPL3 OSBPL6 OSGEP OSTF1 OTUB1 OTUD6B OTULIN OXSR1 P3H1 P3H3 P4HB PA2G4 PAAF1 PABIR2 PABPC1 PABPN1 PACS1 PAF1 PAFAH1B1 PAFAH1B2 PAFAH1B3 PAICS PAK2 PAK4 PALLD PALM2AKAP2 PAM PAPSS2 PARK7 PARP1 PARVA PATL1 PAWR PBLD PBRM1 PC PCBD1 PCBP1 PCDH19 PCDHGC3 PCMT1 PCNA PCNP PCOLCE PCOLCE2 PCSK1N PCSK2 PDCD11 PDCD2L PDCD4 PDCL3 PDGFA PDIA3 PDIA4 PDIA6 PDLIM1 PDLIM5 PDPR PDS5A PEBP1 PELO PEPD PFAS PFDN2 PFDN4 PFDN6 PFKFB2 PFKL PFN1 PGAM1 PGAM5 PGD PGK1 PGM1 PGRMC1 PHB2 PHF20L1 PHF23 PHF3 PHF5A PHF6 PHGDH PHPT1 PI4KB PIK3C2A PIN1 PIR PITPNA PITPNB PJA1 PKM PKN1 PKN2 PLCB3 PLEC PLIN3 PLK1 PLLP PLOD1 PLRG1 PLS1 PLS3 PLTP PLXDC2 PM20D2 PMF1 PMPCB PMVK PNKD PNN PNO1 PNP PNPT1 POFUT1 POFUT4 POGLUT3 POLA1 POLA2 POLD3 POLDIP3 POLR1C POLR1G POLR2A POLR2B POLR2C POLR2E POLR2H POLR3D POLR3F POM121 POMK POP4 POTEE POU2F1 PPA2 PPAN PPHLN1 PPIA PPID PPIL1 PPIL3 PPIL4 PPM1E PPM1G PPME1 PPP1CA PPP1CC PPP1R12A PPP1R12B PPP1R2 PPP1R21 PPP1R9B PPP2CB PPP2R1A PPP2R5A PPP2R5E PPP3CA PPP4R2 PPP5C PPP6C PPP6R3 PPT1 PPWD1 PQBP1 PRDX1 PRDX2 PRDX4 PRDX6 PREP PRKAA1 PRKAR1A PRKAR2A PRKCSH PRKDC PRKG1 PRMT3 PRMT5 PRMT9 PRNP PROCR PRPF19 PRPF3 PRPF8 PRPS1 PRPS2 PRRC2A PRRC2B PRRC2C PRSS23 PRTG PSAP PSAT1 PSEN1 PSIP1 PSMA1 PSMA4 PSMA5 PSMA6 PSMA7 PSMB3 PSMB5 PSMB6 PSMB7 PSMC1 PSMC2 PSMC3 PSMC4 PSMC5 PSMC6 PSMD10 PSMD11 PSMD13 PSMD2 PSMD3 PSMD4 PSMD6 PSMD7 PSME3 PSME3IP1 PSMG1 PSPC1 PSPH PTBP1 PTBP2 PTEN PTER PTGES3 PTGFRN PTHLH PTK7 PTMA PTMS PTPN11 PTPRF PTPRG PTPRS PTPRU PTTG1 PUM1 PUM2 PUS3 PVR PWP1 PXDN PYGB PYGL QARS1 QPCTL QSOX1 QTRT2 RAB11B RAB11FIP1 RAB35 RABAC1 RABEPK RACGAP1 RACK1 RAD50 RALY RAN RANBP1 RANBP2 RAVER1 RBBP4 RBBP6 RBBP7 RBFOX1 RBM12 RBM14 RBM15 RBM17 RBM22 RBM25 RBM3 RBM33 RBM34 RBM38 RBM4 RBM42 RBM6 RBM8A RBMX RBMXL1 RBPMS2 RBX1 RCC1 RCC2 RCN2 RCOR1 RDX REL RELA REPS1 RETREG3 RFC3 RFX5 RIF1 RING1 RLIG1 RNASE4 RNASET2 RNF113A RNF123 RNF138 RNF187 RNF2 RNH1 RNMT RNPEP RNPS1 ROBO1 ROCK2 RPA1 RPAP3 RPE RPIA RPL10 RPL10A RPL11 RPL13 RPL13A RPL15 RPL17 RPL18 RPL18A RPL19 RPL22 RPL23 RPL24 RPL26 RPL27A RPL28 RPL29 RPL30 RPL31 RPL32 RPL35A RPL36 RPL36A RPL37 RPL39 RPL3L RPL4 RPL5 RPL6 RPL7 RPL8 RPLP0 RPN1 RPN2 RPP14 RPP21 RPRD2 RPS10 RPS11 RPS12 RPS13 RPS14 RPS15 RPS15A RPS16 RPS17 RPS18 RPS19 RPS2 RPS20 RPS21 RPS25 RPS26 RPS27 RPS27A RPS29 RPS3 RPS3A RPS4X RPS5 RPS6 RPS6KA6 RPS8 RPS9 RRAS2 RRM2B RRP12 RRP15 RRS1 RSBN1L RSL1D1 RSRC2 RSU1 RTCB RTF2 RUVBL1 RUVBL2 RXYLT1 S100A11 SAE1 SAFB SAFB2 SAP130 SAP30BP SARNP SARS1 SART1 SART3 SCAF1 SCAF11 SCAF8 SCAMP1 SCG3 SCML2 SCRN1 SCRN2 SDAD1 SDC4 SDCBP SDF2 SDF2L1 SDF4 SDHA SDHB SDK2 SEC14L1 SEC16A SEC22B SEC23B SEC24C SEC24D SELENOF SELENON SEMA3D SEMA3E SEMA3F SEMA3G SEMA4C SEPHS1 SEPTIN2 SEPTIN7 SEPTIN9 SERBP1 SERPINF1 SERPINH1 SERPINI1 SET SEZ6L2 SF1 SF3A2 SF3A3 SF3B1 SF3B2 SF3B3 SFPQ SFRP1 SFT2D2 SGTB SHC1 SHOC2 SHPK SHTN1 SIKE1 SIL1 SIRAL1 SIRPA SIRT1 SKA1 SKIC3 SLBP SLC16A10 SLC19A1 SLC1A5 SLC26A2 SLC26A6 SLC39A10 SLC3A2 SLC4A1AP SLC4A2 SLC7A1 SLC7A5 SLC9A6 SLIT2 SLITRK5 SLTM SMAD5 SMARCA1 SMARCA2 SMARCA4 SMARCA5 SMARCE1 SMC1A SMC2 SMC3 SMC4 SMC5 SMG7 SMOC1 SMPD1 SMU1 SNAP29 SND1 SNED1 SNRNP200 SNRNP40 SNRNP70 SNRPA1 SNRPB SNRPC SNRPD2 SNRPD3 SNRPE SNRPG SNTB2 SNU13 SNW1 SNX12 SNX30 SNX5 SNX6 SOD1 SON SORD SORT1 SPAG7 SPAG9 SPATS2L SPECC1 SPECC1L SPEN SPG21 SPIN1 SPINK2 SPOCK1 SPOCK3 SPON1 SPTAN1 SPTBN4 SQSTM1 SRA1 SRC SRCAP SREK1IP1 SRGAP2 SRP14 SRP68 SRP9 SRPRA SRRM1 SRRM2 SRRT SRSF1 SRSF10 SRSF11 SRSF2 SRSF3 SRSF4 SRSF6 SRSF7 SRSF9 SSB SSBP1 SSRP1 ST13 ST3GAL2 STAMBP STAU1 STC1 STC2 STIP1 STMN1 STOML2 STRAP STRIP2 STRN4 STXBP1 STXBP2 STXBP3 STXBP6 SUB1 SULF2 SUPT16H SUPT4H1 SUPT6H SURF2 SURF6 SUSD5 SYNCRIP TACC3 TACO1 TADA3 TAF12 TAF15 TAF7 TAGLN2 TALDO1 TARDBP TARS1 TATDN1 TBC1D10B TBC1D15 TBC1D4 TBC1D9B TBX22 TCEA1 TCERG1 TCOF1 TCP1 TERF2IP TFAM TFAP4 TFRC TGFB1 THBS1 THG1L THOC1 THOC2 THOP1 THRAP3 THUMPD1 TIA1 TIMM50 TIMP1 TIMP2 TIPIN TJP1 TK1 TKFC TKT TLE1 TLE4 TLN1 TLNRD1 TMED10 TMED4 TMEFF1 TMEM132A TMEM165 TMEM25 TMEM59 TMF1 TMPO TNFRSF10B TNFRSF12A TNIK TNPO1 TOMM20 TOMM34 TOR1A TP53BP1 TPD52L2 TPI1 TPM4 TPP1 TPP2 TPR TPRKB TPST2 TPT1 TPX2 TRA2B TRAF2 TRAPPC2L TRIM28 TRIM9 TRIP13 TRIP6 TRMT112 TRMT5 TRMT61A TSEN2 TSLIG1 TSNAX TSR1 TSR3 TTC13 TTC7A TTC7B TUB TUBA1B TUBB TUBB2B TUBB4B TUFM TUT7 TWF1 TWF2 TXLNA TXLNG TXN2 TXNDC12 TXNL1 TYMS U2AF1 U2AF2 U2SURP UBA1 UBA2 UBA3 UBE2E1 UBE2O UBE2V1 UBE2V2 UBE3C UBFD1 UBL4A UBQLN4 UBR4 UBR5 UBXN7 UCHL1 UFM1 ULBP2 UNC119B UNC45A UPF3B UPP1 UQCRB USP19 USP39 USP5 UTP14A UTRN VAMP4 VAPB VARS1 VASN VAT1 VBP1 VCAN VCL VCP VEGFA VGF VIM VIRMA VPS26A VPS4A VTA1 VTI1B VTN VWA1 WARS1 WASF2 WASHC2A WASL WBP4 WDR1 WDR20 WDR5 WDR77 WDR81 WDR83 WHR1 WIF1 WRN WTAP XIAP XPNPEP1 XPNPEP3 XPO1 XPO5 XPO7 XRCC1 XRCC5 XRCC6 XRN2 XYLT1 XYLT2 YAF2 YARS1 YARS2 YBX1 YIF1A YLPM1 YME1L1 YWHAB YWHAE YWHAG YWHAQ YWHAZ YY1 ZC3H13 ZC3H18 ZC3HAV1 ZC3HAV1L ZC3HC1 ZCCHC3 ZCCHC8 ZMAT2 ZNF24 ZNF277 ZNF326 ZNF689 ZNF787 ZNRD2 ZRANB2 ZW10
